Source: Rummagene, which extracts columns of genes from supplementary tables. Genes are given as human symbols even where the study used another organism, and not in the table's order.

Genes (9): CPT1B, ESRRA, IGF1R, KRAS, MYC, MYF5, NRF1, TFAM, WNT1
Column: nutrients-12-02274.nxml--Gene
Caption: any secondary mechanism of action that maybe contributing to the observed muscle mass efficacy (**Table 1**)  Fold regulated gene expression of NPN_1mTORESRRAMYF5TFAMWNT1IGF1RMYCCPT1BNRF1NRF2KRAS

Paper: PMC7469066
